Paper: PMC5696248
Source: Rummagene, which extracts columns of genes from supplementary tables. Genes are given as human symbols even where the study used another organism, and not in the table's order.

Column: oncotarget-08-93117-s003.docx-0-Gene_Symbol
Caption: and 68 peptides that had AUC > 0.60 between the NL and PC groups (**Supplementary Table 3**)
Genes (52): C5, AGT, CLU, LRG1, CTSD, ITIH4, CAP1, PTPRJ, GSTP1, C4BPB, PDCD4, PROS1, LDHB, MBL2, KLKB1, SOD3, SERPINC1, P4HB, PKM, CORO1C, ITIH2, IGFBP3, SFTPB, ECM1, THBS1, TXN, APOC1, C6, C4BPA, CPN2, SELENOP, C1S, C7, IGFBP2, CDH11, SPARC, IFRD1, CFI, FCGBP, CFH, BTD, VIM, ADIPOQ, COL4A2, ICAM1, PPBP, TTR, C1R, HRG, APOH, FSTL1, HSPG2

Column: oncotarget-08-93117-s002.xlsx-Table_S3-Unnamed_2
Caption: 1000 initial candidates, the following criteria were used to select candidates (Table 2 and **Supplementary Table 2**)
Genes (965): H2BC21, LEMD1, RNH1, PAWR, BBOF1, CFB, TERT, RFC1, MSLN, ZNF33B, TUBA1C, SLC25A4, RPL36, CBFA2T3, MYL9, PSMB8, ALAD, RPL7, DCN, DNAJB4, SLC1A4, MAST2, RPLP0, FAM174B, BAIAP2L1, PPIA, CNKSR3, IPO5, ENO1, GAST, RPS27A, JCHAIN, AMY2A, SNX22, LIFR, CAVIN1, MYCN, CD14, PEBP4, GNAS, CXCR4, LRG1, ENPP1, MFGE8, PPBP, XBP1, HLA-B, STAT2, ALDH1A1, SYTL2, GMNN, SLC4A4, ELANE, HOXB2, MMP2, S100A16, YWHAZ, NRP1, PDK4, LTBP2, HS3ST1, OSMR, LCN2, CTSK, DNASE1, SEL1L, ADAM9, SERPINA5, TGFB1, SLK, IFRD1, TGFBI, CHD7, REG1A, COBLL1, ARMCX3, ZBED3, ADGRA2, ANO1, KLHDC2, LAMC2, CDH3, NOX4, PDIA4, FCGBP, MMP14, PHGDH, LIMS1, DNAJC15, PRKCI, ATP5F1A, NOP53, S100A10, REG3A, TNS4, SLC25A6, CALR, ZNF704, PLTP, VPS51, POTEE, SERPINE1, SERPINA1, SDK1, CLIC4, IGFBP7, MATN4, GREM1, SRGAP2, NRCAM, SERPINA4, PTPRE, CDH2, TMPRSS4, TXN, MUC4, MDK, PFKP, HDLBP, TRPS1, AEBP1, ACTN1, VASP, CERS4, S100A9, EEF1B2, CFI, PRELP, PRSS1, IGF1R, CD302, CELA2A, H4C1, TADA2B, EIF5A, ADH1B, ANGPTL2, EEF1A2, RPSA, RCN1, TNFRSF1A, TMEM45B, CTSH, MXRA8, CCN1, CDH11, COL6A2, GPX2, PDLIM7, MT1M, HDAC1, CTRB2, RPL29, CHEK1, SERPINI2, LDHB, ITGA3, FGFR1, PHYH, KSR1, TSPAN8, MGLL, PRDX1, UST, ACY1, ENO2, PDE4DIP, TP53, CANX, RPS11, ACADVL, CP, PARD6A, ICAM1, RPL22, CCDC69, CAMK1D, RGN, MMP9, GBP3, COL4A2, SHISA5, CTSC, IFI27, PTPRS, PROK2, PRDX2, PLAT, FGL1, LRIG1, NOMO1, IL1B, JUP, DLG5, CHN2, ID1, CCDC80, BIRC5, GNAI2, YIF1B, ANGPTL1, TYMP, TBX2, MTUS1, THY1, COL11A1, BRCA1, FGFR3, ADHFE1, HLA-A, MUC1, CCDC149, NOP56, LATS2, CTNND2, CTSB, PTK7, ARPC1A, PSAT1, IGF2BP2, NIBAN1, PGM3, PIK3CB, SLC3A1, ACACB, DPP10, CFH, COL5A1, RBM39, WFDC2, PDIA2, FBXO16, AKAP12, ENG, CFL1, LGALS3, ZEB1, SLC2A3, ARFGAP3, TRIM29, MAPK8IP1, IFNG, ACTB, RPL15, PCDH1, C19orf33, SERPING1, VCAN, PDGFA, PLEC, CXCL12, BSG, N4BP2, CTSF, PARP4, CDH1, PTBP1, CRELD2, KRT8, TNFRSF21, CPB1, SERPINF1, INTS10, TSPAN1, EEF1A1, C7, EEF1G, FN1, NOMO3, PLS3, DIPK1A, XAF1, RPS6, CLU, SFTPB, ABR, INS, PSMD6, CALD1, HSPB2, ERO1A, SST, PARD3, HSPA5, IL1A, C2CD4B, CRIP1, L1CAM, CDK1, TRHDE, SULF2, TTLL7, BGLAP, PI3, BRCA2, ITGB4, NRP2, COL18A1, INHBA, ANXA1, A1CF, SNRPB, VEGFA, C4BPA, EPCAM, ALDH6A1, RRBP1, CCL2, ERRFI1, RPL3, RCN3, F3, PPIB, EPB41L4B, HRG, ANGPT1, SEC63, CHST9, EGF, CHRDL1, JMY, PKM, CORO1C, AFP, KLK6, TSPAN15, POTEM, A2M, ACTG2, WASF1, ANTXR1, ARPC2, DCXR, RNF144A, SMAD4, ASPH, VIM, RBMS2, REG1B, CCNI, PLA2G1B, SLC38A1, RPL6, HIF1A, DPT, S100A6, PLCB1, PTGS2, RUNX2, GPNMB, ANXA5, RET, GATA4, PFN1, IL13RA1, SEMA6D, ZNF395, AS3MT, COL4A1, EFEMP1, FREM1, F2, CPD, ADAMTSL3, SPAG4, SMARCA4, JADE1, EFNB2, MRPL51, C1R, PPP2R1B, SLC43A1, APOD, NEU1, PLXNA2, MCFD2, HGF, MAP2K4, KRT20, MICA, MACROH2A1, HOXB7, TUBA1B, ATG2B, ACTG1, ITIH4, IFITM1, IGFBP5, ALG2, POSTN, RAB3D, OGN, VDAC3, DAD1, DPEP1, IFI16, PM20D1, DGKH, ITGB1, DSG2, CXCL1, FOXE3, GSTA2, TOP1, PNLIPRP2, PADI4, SLC30A2, CTNNB1, NET1, HLA-F, TFF3, PROS1, ILF2, BCL11A, KRT17, MYRIP, LY75, PF4, TNF, IGF1, TPM3, APOH, APOC1, PLEK2, CSTB, SH3BP4, RPS2, CRIP2, FSCN1, BTD, S100A4, SIAH1, ZNF22, ABCB9, AGR2, SERPINC1, GRN, DCDC2, NNMT, PLA2R1, UFL1, CRABP2, APOA1, PLPP3, POLR1D, S100P, FAT1, ZNF185, CDKN2A, ARHGDIA, COL5A2, CIRBP, SCGN, ITGA2, ALCAM, NAA16, AGA, LMO4, F8, AASS, IGF2, ERP29, EGR2, TOP2A, JPT1, MUC5B, KRT18, USP2, MCOLN3, GPR137B, GJB2, ATP1A1, MELTF, NECTIN1, C1S, CFTR, RPS5, RRS1, EIF4A3, TPSAB1, MAP4K4, LYZ, GP2, CTSD, ACO1, EGFR, SELENOP, ARHGAP24, TIMP1, ZNFX1, PEBP1, RPS23, KLK1, SLC6A6, NTN1, GAB1, OS9, SCARA5, ATP2A3, SGPP2, S100A11, POLR2H, HPX, MYL12B, AOX1, C4A, GC, EIF4B, PBX1, POLR2M, NT5DC1, LGALS3BP, KIRREL1, CAT, THBS1, CBS, SLC39A14, ATG4A, IL10, RPL7A, IQGAP1, CLPS, PTN, CGNL1, PRDX4, IL6, TPM2, OAS1, CD44, PNLIP, MBL2, CD9, LUM, ATP2B4, BOLA2, PEX5L, ERN1, CKS1B, SLPI, CD55, TIMP2, NDUFS1, PACSIN2, STAT3, TTR, DPYSL2, FNDC3A, CD74, BST2, ITPRID2, DUOX2, AHR, GIPC2, NR4A1, CALU, LTBP1, ABHD12, HUNK, CHAD, BICD1, IGFBP3, PIGR, ADAM8, ZBTB16, KLKB1, RAC1, RBPJL, PGK1, PLAUR, MSN, SPARC, GSTO1, COL6A1, LDHA, MYO1E, HOMER2, TDRD3, CLIC1, MMP1, NR1D2, TAL1, DDT, MET, TOB1, SIK2, TCEA3, ZG16B, DCAF6, RYR2, IL27RA, TIMP3, RACK1, SLC16A10, RARRES2, COCH, SRPRB, TPT1, PPIF, SERPINH1, NTRK2, CCDC141, ACTN4, TRPC1, ZNF93, GNG7, RAP1GAP, PGA3, MPP1, FSTL1, PTPRN2, NSA2, ARL6IP1, ADAMTS12, TTN, CST1, ADAM19, AGER, SOD2, GNMT, PLG, S100A8, RPL10A, AGT, PLAU, ELF3, GSTP1, NUCB2, RPL10, RPS15A, KIF20A, MICAL2, PTMA, ZNF462, EDF1, UBC, IL4R, CD2AP, HOOK1, BASP1, SV2B, EPHX2, STC2, RBP1, TEP1, VEPH1, LRRFIP1, TGFB2, H1-0, HMGA1, CORIN, CXCL8, BCAS1, CPA1, PDCD4, EPS8L1, AHNAK2, MXRA5, MUC13, ANXA4, NDRG1, LOXL2, MZT2B, KCNK3, PSAP, SHH, SULT1C2, PREPL, ZDHHC2, OSBPL3, ACAT1, POTEF, CTSS, TAGLN2, DKK3, ADAM12, IDH2, MLPH, PTK2, BORCS7, LAMA4, IGBP1, P4HB, PRSS3, CPN2, TNC, TXNL1, EPHA2, AXL, MYL12A, PCBP2, TKT, ADIPOQ, CFLAR, LGALS1, EEF1D, TPX2, EBAG9, PEAK1, PML, SULF1, GDF15, GBP1, SIK1, SNRPN, SYCN, CDC25B, RPS13, PLAAT5, SOD3, SRPRA, PNLIPRP1, CTSL, ATP8A1, RPL5, EPB41L5, LAMA2, SLC2A1, CXXC4, PLS1, CAPN1, MYOF, KIF1A, MUC15, CHDH, SMG1, SARDH, INTS6, SEMA3C, DLD, COL12A1, CDH23, APPL1, IL2RG, THBS2, CEACAM1, ZDBF2, PROM1, ITGB6, HNRNPA1, CACHD1, PKHD1, FGG, TUBB, LTBP3, ASPN, ANG, ERI2, DHTKD1, RPS18, H1-4, CAPZB, ACTA2, CD82, ZNF90, LMAN1, LEF1, RPS7, BRSK2, IQGAP2, GAMT, CRP, ARPC1B, MFAP2, GSN, CAP1, FOXN3, HNRNPH1, SDC1, SFN, AFAP1, APLP1, EIF3G, SMPD4, IFI30, CXCL5, CYB5A, CPA2, CD68, TFF1, PLEKHG2, SLC7A2, HNRNPK, TPM4, ACSM3, ARHGDIB, C6, GAPDH, TMSB10, APOL1, MAN1A2, FAP, ADM, EEF2, CCN2, TCN1, ITPR3, TEAD3, FBN1, ERBB2, COL1A1, PGF, PIEZO1, ERN2, OLFM4, KPNA2, TACSTD2, HLA-DRB4, TGM2, RGS2, FLNA, KIRREL2, GGA2, SNTB1, YWHAG, SZT2, MKI67, MMP11, PCOLCE, TRAP1, FAM149A, TAP1, MAT1A, TPM1, TNFSF10, MVP, FAS, MCCC1, ARL6IP4, EZR, ALDOA, KRT19, TC2N, TGFBR1, NR5A2, RPL12, ABAT, CEACAM5, CHI3L1, AP3S2, RUNX1, SKI, EIF5A2, HDGF, SND1, FASN, KDR, NOMO2, NPIPB3, PRLR, SOX4, FLT1, GALNT2, ZYX, ECH1, BGN, LGALS2, KRT7, ACSS1, PLEKHM1, PABPC4, UBE4B, MUC16, SERPINE2, ANPEP, C4BPB, PLXDC1, STOX2, SDF4, HLA-DRB1, HSPG2, SPP1, TMED2, LAMB3, F11, SPATA13, MT1X, FAM13A, MMP7, CAPZA1, GDI2, RHOC, OSBPL10, S100A2, DTNA, UQCRC2, SPINK1, TPD52L1, MGAT4A, LGALS4, VTN, SLC1A2, RPL17, REG4, HLA-C, KRAS, CEACAM6, PGD, DCBLD2, RPS4X, FASLG, EIF2AK3, SCD5, HSPB1, TFPI, C5, GABRP, CD276, CTRL, RNASE1, VCL, COL6A3, ACSL5, MYH9, ARF3, VLDLR, APOE, ARHGAP1, ETV1, AZGP1, APP, HSP90B1, RARRES1, CTRC, PTPRJ, HYI, ATXN7, PLA2G15, CCL5, RPS28, GPI, IGFBP2, ECM1, SLC25A5, SPOCK1, CEL, NOTCH3, ILK, HOXB3, CAPG, NPIPB15, ITIH2, COL3A1, MPP7, B2M, GATM, NMU, PELI2, COL1A2, COMP, ANXA2, TMEM131L, CUZD1, CELA3A, SERPINB5, TPI1, ABHD14A, POTEG, YWHAB, RPN2, SHMT2, CST3, CELA2B, GCAT, RPS3A, MBOAT2
